Paper: PMC11647354
Gene lists read by software from the paper's tables and supplementary files (Rummagene). Names were converted to human gene symbols, whatever the organism studied; row order is not kept.

Column: bmjopen-14-12-s001.pdf-40-S29
Genes (6): RPS23 RPS25 RPS28 RPS27 RPS26 RPS24
